Gene lists read by software from the paper's tables and supplementary files (Rummagene). Names were converted to human gene symbols, whatever the organism studied; row order is not kept.

Genes (5): JUN, ACTB, IL1B, IL6, MAPK8
Column: jir-18-14589.nxml-Table_1-Gene

Paper: PMC12554953
